Paper: PMC12081665 (part 3 of 7)
Source: Rummagene, which extracts columns of genes from supplementary tables. Genes are given as human symbols even where the study used another organism, and not in the table's order.

Column: 44321_2025_221_MOESM3_ESM.xlsx-Down_UOK146-Gene_name
Genes (861): ABCB5, ABCD3, ABHD13, ABHD6, ABR, ACADSB, ACBD3, ACBD5, ACP5, ACSS1, ACTBL2, ACTRT3, ADAM7, ADAMTS14, ADCY5, ADGRA2, ADGRB1, ADGRF4, ADM, ADRA2A, AFG1L, AFMID, AGO2, AGXT2, AK5, AKAP12, AKIRIN1, AKR7A3, AKT1, ALDH1L1, ALDH5A1, ALOXE3, AMACR, AMDHD2, ANGPTL2, ANGPTL4, ANKDD1A, ANKFY1, ANKRD10, ANKRD12, ANKRD6, ANO5, ANO6, AP1S2, AP3S2, APBB1IP, APPL1, ARHGAP22, ARHGEF10, ARHGEF37, ARHGEF4, ARHGEF6, ARL13B, ARL6, ARLN, ARSI, ART5, ASAH1, ATAD5, ATF2, ATG10, ATG2B, ATP11A, ATP13A3, ATP6V0D2, ATP6V1C1, ATP6V1F, ATP7A, ATP8A1, B3GNT2, BACH1, BAIAP2, BAZ1B, BCCIP, BDH1, BDKRB2, BHLHE40, BHLHE41, BIRC5, BLOC1S3, BNIP3L, BRI3, BTBD3, C10orf67, C14orf132, C1QL1, C1R, C21orf91, C4orf46, C5orf22, C7orf57, CA12, CA2, CAB39L, CABLES1, CALML4, CAMK2N1, CAMK4, CAMKK1, CAMSAP2, CARS2, CASP3, CAST, CATSPERG, CAVIN4, CCDC154, CCDC43, CCDC78, CCL28, CCR1, CCRL2, CD163, CD22, CD63, CDC25B, CDCA7L, CDH11, CDK4, CDKL2, CENPA, CENPK, CEP19, CERKL, CERS4, CHI3L2, CHMP2B, CHN1, CHN2, CHODL, CHRNA7, CIART, CIMAP3, CIPC, CISD2, CKAP2L, CLCN4, CLCN5, CLCN7, CLDN2, CLDND1, CLEC2B, CLGN, CLIP2, CLU, CNNM1, CNTN6, COL14A1, COL28A1, COLEC11, CPEB1, CPEB3, CPNE5, CPT1A, CPVL, CPXM2, CR1L, CRACD, CREG2, CRISPLD1, CRYAB, CTNNA2, CTSA, CTSF, CTSH, CTTNBP2, CUL4A, CXADR, CXCL12, CYB5R2, CYBRD1, CYS1, DAAM1, DBI, DBP, DCK, DDIT3, DDIT4, DDIT4L, DEFB1, DENND10, DENND2B, DENND2C, DENND2D, DHRS9, DIPK2A, DLG4, DLL1, DLL3, DMBX1, DOCK9, DOK4, DPP7, DPYS, DVL2, DYNC2H1, E2F2, EEF2K, EEIG1, EEIG2, EGR1, EGR2, EIF4E, EIF4E3, EIF5A2, EML5, EMP1, EMP2, EMX1, ENO2, ENOPH1, ENOSF1, ENPEP, ENPP3, ENTPD1, EPAS1, EPS15L1, ERO1B, ESPN, ETHE1, ETV1, ETV5, EVA1A, F10, F12, F3, FADS1, FAF1, FAM114A1, FAM120B, FAM124A, FAM162A, FAM168A, FAM171B, FAM222A, FAM81A, FAR1, FBXL2, FBXO10, FBXO25, FBXO32, FCRLB, FGF12, FGF14, FGF2, FLCN, FLVCR2, FLYWCH2, FMN1, FN3K, FNIP2, FOS, FREM2, FTL, FZD1, G0S2, GAB1, GAL3ST1, GALM, GAS2L3, GCNT3, GDF11, GDF15, GEM, GFM1, GINS2, GJB3, GK, GLA, GLE1, GLMP, GLTP, GLYCTK, GM2A, GMCL1, GMPR, GNAL, GNB5, GNG11, GNPDA1, GOLGA4, GON7, GPNMB, GPR137B, GPR143, GPR146, GPR3, GPR37, GPR85, GPRASP3, GPRIN3, GPX3, GRAMD1C, GRB14, GREB1, GRIK2, GRN, GRTP1, GUCY1B1, GULP1, GXYLT1, HABP2, HAGHL, HBP1, HDDC2, HERC3, HES1, HES4, HEXB, HEY1, HHIPL2, HINT3, HK1, HK2, HLA-DMB, HMOX1, HNRNPF, HNRNPLL, HOOK1, HOXC13, HR, HRH1, HRK, HS1BP3, HS3ST1, HS3ST2, HSBP1L1, HSD17B14, HSD17B2, HTRA1, HUNK, HYCC2, ICA1L, ID1, ID2, IDH3A, IDS, IFI16, IFI27L2, IFIT2, IL1R1, IL36B, INSIG2, INSR, IQSEC1, IQUB, IRF8, IRX6, ITGA7, ITGB3, ITGBL1, ITIH5, JAG1, JAG2, JHY, JPH1, KCNAB2, KCNJ3, KCNK1, KCNK2, KCNK5, KCNQ4, KCNV1, KCTD5, KCTD9, KEL, KLHL14, KLHL21, KLHL29, KLHL4, KLK4, KRT3, KRT79, LACC1, LAMA1, LAMA2, LAMP1, LAMP5, LARGE1, LCOR, LDLRAD3, LEPROTL1, LGALS3, LGALSL, LGMN, LHCGR, LIMA1, LIMCH1, LIN52, LIN7A, LIN7C, LIN9, LNPK, LONP1, LRATD1, LRCH2, LRFN1, LRRC34, LRRC58, LRRC75B, LRRC8C, LUM, LURAP1L, LUZP4, LY96, LYSET, LZIC, LZTFL1, M6PR, MAD2L1, MAFF, MAN1A1, MAPRE2, MARCHF8, MASP1, MAT1A, MBL2, MBLAC2, MBP, MCCC1, MCF2L, MCIDAS, MCM2, MCM6, MCOLN1, MCOLN3, MCTP1, MED21, MEGF11, MFSD1, MFSD2A, MGST3, MIMS1, MIOX, MLLT10, MLPH, MMD, MMGT1, MMP2, MMP28, MMP7, MMS22L, MOB1A, MOCS1, MOGAT1, MORC4, MPC1, MPP7, MPV17L, MREG, MRPL35, MS4A8, MSC, MSH6, MSI2, MTFMT, MTPAP, MTRR, NAB2, NAGLU, NAPA, NCR3LG1, NDRG1, NDRG4, NEU1, NFU1, NHERF1, NID2, NIPA1, NIPAL4, NKX3-1, NMB, NMRK2, NNT, NOAZFP, NPAS1, NPBWR1, NPC2, NPFFR1, NPR1, NPY1R, NR1D1, NR1H4, NRARP, NSL1, NTAN1, NUDT14, NXPE3, NXPH4, OAT, OR9A2, ORC1, OSBPL1A, OSGIN1, OSTM1, OTUD1, OVGP1, OXCT1, PABIR1, PACRGL, PAQR3, PAQR5, PARD6B, PBK, PCDH7, PCLO, PCNA, PCSK9, PDCD4, PDE3B, PDE6G, PDIA6, PDK1, PDK3, PDK4, PDP2, PECR, PEPD, PER3, PFKFB3, PFKFB4, PFKM, PGCKA1, PHEX, PHLDA1, PHLDA2, PIAS2, PIGA, PIM1, PIMREG, PIP, PIP4P2, PLA1A, PLA2G4A, PLCG2, PLD1, PLEKHM1, PLEKHO1, PLEKHO2, PLIN2, PLOD2, PLPP3, PLPPR5, PLSCR4, PLXND1, PMP22, PMS2, PNLIPRP3, PNMA6A, POLR3K, POMP, PPARGC1A, PPFIA2, PPFIA4, PPFIBP2, PPIF, PPP1CC, PPP1R1A, PPP1R37, PPP1R3C, PPP1R3E, PPT1, PRELID3B, PREP, PREX1, PRKAR2B, PRKCB, PRKCH, PRR5L, PRSS35, PRSS8, PRXL2B, PSG1, PSG4, PSG5, PSIP1, PSMD9, PTEN, PTGER2, PTGER3, PTPN11, PTPRJ, PTPRR, PXYLP1, PYGO1, RAB27B, RAB2A, RAB32, RAB36, RAB37, RAB38, RAB3A, RAB3IL1, RAB40B, RAB6B, RAB7A, RABL2B, RAD51B, RAD9A, RAPGEF5, RASL12, RASSF6, RBM20, RBPMS2, RCBTB1, RENBP, REST, RGS4, RHCG, RHOQ, RHOV, RIMKLA, RIT1, RMC1, RNASEL, RNF113A, RNF130, RNF24, RNFT2, RNMT, RORC, RP2, RPP25, RPS6KA5, RRAGC, RRAGD, RRM2, RSPO3, RTN4IP1, RTN4R, RTN4RL2, S100A9, SALL1, SALL2, SAMD5, SAMD8, SAT1, SAT2, SBF1, SCARB1, SCD, SCIN, SCO2, SCPEP1, SDCBP, SEC14L6, SEC23B, SEC61A2, SEC62, SEMA3F, SEMA4D, SEMA5B, SEPHS2, SEPTIN3, SERAC1, SETDB2, SH2B2, SH3BP5, SHISA3, SKAP2, SKIC3, SLBP, SLC11A2, SLC12A2, SLC15A4, SLC16A10, SLC19A2, SLC19A3, SLC1A3, SLC20A1, SLC25A25, SLC25A30, SLC27A3, SLC2A13, SLC2A5, SLC30A7, SLC30A9, SLC34A1, SLC36A1, SLC38A6, SLC39A1, SLC39A11, SLC3A1, SLC45A2, SLC46A3, SLC51B, SLC6A12, SLC6A15, SLC6A20, SLC6A8, SLC7A5, SLC8A2, SLCO4A1, SLCO4C1, SLITRK4, SMCO4, SMIM12, SMIM30, SMOC1, SMPDL3A, SNAPC1, SNX10, SNX25, SNX8, SOAT1, SOCS1, SOD2, SOFU1, SOX6, SPATA13, SPG21, SPHK1, SPIN4, SPINK1, SPNS1, SPON2, SPP1, SPRED1, SPRING1, SPRY1, SPRY4, SPSB1, SQSTM1, SRPX, ST3GAL4, ST6GALNAC6, STARD4, STAT1, STAT4, STEAP2, STRIP2, STUM, STX12, STX7, SUCLA2, SUCNR1, SUDS3, SULT1C2, SURF2, SYNGAP1, SYNM, SYPL2, SYT13, TACC2, TAS2R39, TBC1D4, TBC1D7, TCEAL4, TDP2, TDRD3, TEX15, TFE3, TFPI2, TGFBR3, TGM5, THEMIS2, THOC7, THSD7A, THUMPD3, TINAG, TM4SF18, TM4SF19, TM6SF1, TMC6, TMCC3, TMED7, TMEM106B, TMEM176A, TMEM192, TMEM255A, TMEM273, TMEM33, TMEM37, TMEM38B, TMEM65, TMEM68, TMEM87B, TMF1, TMPPE, TMT1B, TMTC2, TMTC3, TNFRSF14, TNIK, TNS1, TOX2, TP53INP1, TP73, TPP1, TPPP, TRABD2B, TRIM3, TRIM71, TRPC7, TRPM7, TRPV2, TRPV5, TRPV6, TSEN2, TSHZ1, TSPAN12, TSPAN17, TTC39A, TTC39B, TTC8, TTL, TUB, TVP23B, TXN, UAP1L1, UBASH3B, UBE2D1, UBE2F, UBE2Q1, UBTD2, UBXN10, UCK1, UFL1, UGT8, ULBP2, UPK1B, UPP1, UQCC5, USE1, USF2, USP18, USP46, UST, UVRAG, VAT1, VAV3, VEGFB, VPS18, VPS41, WDR19, WDR44, WDR54, WDR76, WDR91, WDSUB1, WIPI1, WLS, XDH, XKR3, XTBD1, YAF2, YAP1, YIPF6, ZDHHC7, ZFPM2, ZNF114, ZNF165, ZNF25, ZNF292, ZNF365, ZNF385D, ZNF438, ZNF488, ZNF611, ZNF620, ZNF704, ZZZ3

Column: 44321_2025_221_MOESM3_ESM.xlsx-Down_UOK146-Ensembl_Gene_ID
Genes (856): ABCB5, ABCD3, ABHD13, ABHD6, ABR, ACADSB, ACBD3, ACBD5, ACP5, ACSS1, ACTBL2, ACTRT3, ADAM7, ADAMTS14, ADCY5, ADGRA2, ADGRB1, ADGRF4, ADM, ADRA2A, AFG1L, AFMID, AGO2, AGXT2, AK5, AKAP12, AKIRIN1, AKR7A3, AKT1, ALDH1L1, ALDH5A1, ALOXE3, AMACR, AMDHD2, ANGPTL2, ANGPTL4, ANKDD1A, ANKFY1, ANKRD10, ANKRD12, ANKRD6, ANO5, ANO6, AP1S2, AP3S2, APBB1IP, APPL1, ARHGAP22, ARHGEF10, ARHGEF37, ARHGEF4, ARHGEF6, ARL13B, ARL6, ARLN, ARSI, ART5, ASAH1, ATAD5, ATF2, ATG10, ATG2B, ATP11A, ATP13A3, ATP6V0D2, ATP6V1C1, ATP6V1F, ATP7A, ATP8A1, B3GNT2, BACH1, BAIAP2, BAZ1B, BCCIP, BDH1, BDKRB2, BHLHE40, BHLHE41, BIRC5, BLOC1S3, BNIP3L, BRI3, BTBD3, C10orf67, C14orf132, C1QL1, C1R, C21orf91, C4orf46, C5orf22, C7orf57, CA12, CA2, CAB39L, CABLES1, CALML4, CAMK2N1, CAMK4, CAMKK1, CAMSAP2, CARS2, CASP3, CAST, CATSPERG, CAVIN4, CCDC154, CCDC43, CCDC78, CCL28, CCN3, CCR1, CCRL2, CD163, CD22, CD63, CDC25B, CDCA7L, CDH11, CDK4, CDKL2, CENPA, CENPK, CEP19, CERKL, CERS4, CHI3L2, CHMP2B, CHN1, CHN2, CHODL, CHRNA7, CIART, CIMAP3, CIPC, CISD2, CKAP2L, CLCN4, CLCN5, CLCN7, CLDN2, CLDND1, CLEC2B, CLGN, CLIP2, CLU, CNNM1, CNTN6, COL14A1, COL28A1, COLEC11, CPEB1, CPEB3, CPNE5, CPT1A, CPVL, CPXM2, CR1L, CRACD, CREG2, CRISPLD1, CRYAB, CTNNA2, CTSA, CTSF, CTSH, CTTNBP2, CUL4A, CXADR, CXCL12, CYB5R2, CYBRD1, CYS1, DAAM1, DBI, DBP, DCK, DDIT3, DDIT4, DDIT4L, DEFB1, DENND10, DENND2B, DENND2C, DENND2D, DHRS9, DIPK2A, DLG4, DLL1, DLL3, DMBX1, DOCK9, DOK4, DPP7, DPYS, DVL2, DYNC2H1, E2F2, EEF2K, EEIG1, EEIG2, EGR1, EGR2, EIF4E, EIF4E3, EIF5A2, EML5, EMP1, EMP2, EMX1, ENO2, ENOPH1, ENOSF1, ENPEP, ENPP3, ENTPD1, EPAS1, EPS15L1, ERO1B, ESPN, ETHE1, ETV1, ETV5, EVA1A, F10, F12, F3, FADS1, FAF1, FAM114A1, FAM120B, FAM124A, FAM162A, FAM168A, FAM171B, FAM222A, FAM81A, FAR1, FBXL2, FBXO10, FBXO25, FBXO32, FCRLB, FGF12, FGF14, FGF2, FLCN, FLVCR2, FLYWCH2, FMN1, FN3K, FNIP2, FOS, FREM2, FTL, FZD1, G0S2, GAB1, GAL3ST1, GALM, GAS2L3, GCNT3, GDF11, GDF15, GEM, GFM1, GINS2, GJB3, GK, GLA, GLE1, GLMP, GLTP, GLYCTK, GM2A, GMCL1, GMPR, GNAL, GNB5, GNG11, GNPDA1, GOLGA4, GON7, GPNMB, GPR137B, GPR143, GPR146, GPR3, GPR37, GPR85, GPRASP3, GPRIN3, GPX3, GRAMD1C, GRB14, GREB1, GRIK2, GRN, GRTP1, GUCY1B1, GULP1, GXYLT1, HABP2, HAGHL, HBP1, HDDC2, HERC3, HES1, HES4, HEXB, HEY1, HHIPL2, HINT3, HK1, HK2, HLA-DMB, HMOX1, HNRNPF, HNRNPLL, HOOK1, HOXC13, HR, HRH1, HRK, HS1BP3, HS3ST1, HS3ST2, HSBP1L1, HSD17B14, HSD17B2, HTRA1, HUNK, HYCC2, ICA1L, ID1, ID2, IDH3A, IDS, IFI16, IFI27L2, IFIT2, IL1R1, IL36B, INSIG2, INSR, IQSEC1, IQUB, IRF8, IRX6, ITGA7, ITGB3, ITGBL1, ITIH5, JAG1, JAG2, JHY, JPH1, KCNAB2, KCNJ3, KCNK1, KCNK2, KCNK5, KCNQ4, KCNV1, KCTD5, KCTD9, KEL, KLHL14, KLHL21, KLHL29, KLHL4, KLK4, KRT3, KRT79, LACC1, LAMA1, LAMA2, LAMP1, LAMP5, LARGE1, LCOR, LDLRAD3, LEPROTL1, LGALS3, LGALSL, LGMN, LHCGR, LIMA1, LIMCH1, LIN52, LIN7A, LIN7C, LIN9, LNPK, LONP1, LRATD1, LRCH2, LRFN1, LRRC34, LRRC58, LRRC75B, LRRC8C, LUM, LURAP1L, LUZP4, LY96, LYSET, LZIC, LZTFL1, M6PR, MAD2L1, MAFF, MAN1A1, MAPRE2, MARCHF8, MASP1, MAT1A, MBL2, MBLAC2, MBP, MCCC1, MCF2L, MCIDAS, MCM2, MCM6, MCOLN1, MCOLN3, MCTP1, MED21, MEGF11, MFSD1, MFSD2A, MGST3, MIMS1, MIOX, MLLT10, MLPH, MMD, MMGT1, MMP2, MMP7, MMS22L, MOB1A, MOCS1, MOGAT1, MORC4, MPC1, MPP7, MPV17L, MREG, MRPL35, MS4A8, MSC, MSH6, MSI2, MTFMT, MTPAP, MTRR, NAB2, NAGLU, NAPA, NCR3LG1, NDRG1, NDRG4, NEU1, NFU1, NHERF1, NID2, NIPA1, NIPAL4, NKX3-1, NMB, NMRK2, NNT, NOAZFP, NPAS1, NPC2, NPFFR1, NPR1, NPY1R, NR1D1, NR1H4, NRARP, NSL1, NTAN1, NUDT14, NXPE3, NXPH4, OAT, OR9A2, ORC1, OSBPL1A, OSGIN1, OSTM1, OTUD1, OVGP1, OXCT1, PABIR1, PACRGL, PAQR3, PAQR5, PARD6B, PBK, PCDH7, PCLO, PCNA, PCSK9, PDCD4, PDE3B, PDE6G, PDIA6, PDK1, PDK3, PDK4, PDP2, PECR, PEPD, PER3, PFKFB3, PFKFB4, PFKM, PGCKA1, PHEX, PHLDA1, PHLDA2, PIAS2, PIGA, PIM1, PIMREG, PIP, PIP4P2, PLA1A, PLA2G4A, PLCG2, PLD1, PLEKHM1, PLEKHO1, PLEKHO2, PLIN2, PLOD2, PLPP3, PLPPR5, PLSCR4, PLXND1, PMP22, PMS2, PNLIPRP3, PNMA6A, POLR3K, POMP, PPARGC1A, PPFIA2, PPFIA4, PPFIBP2, PPIF, PPP1CC, PPP1R1A, PPP1R37, PPP1R3C, PPP1R3E, PPT1, PRELID3B, PREP, PREX1, PRKAR2B, PRKCB, PRKCH, PRR5L, PRSS35, PRSS8, PRXL2B, PSG1, PSG4, PSG5, PSIP1, PSMD9, PTEN, PTGER2, PTGER3, PTPN11, PTPRJ, PTPRR, PXYLP1, PYGO1, RAB27B, RAB2A, RAB32, RAB36, RAB37, RAB38, RAB3A, RAB3IL1, RAB40B, RAB6B, RAB7A, RABL2B, RAD51B, RAD9A, RAPGEF5, RASL12, RASSF6, RBM20, RBPMS2, RCBTB1, RENBP, REST, RGS4, RHCG, RHOQ, RHOV, RIMKLA, RIT1, RMC1, RNASEL, RNF113A, RNF130, RNF24, RNFT2, RNMT, RORC, RP2, RPP25, RPS6KA5, RRAGC, RRAGD, RRM2, RSPO3, RTN4IP1, RTN4R, RTN4RL2, S100A9, SALL1, SALL2, SAMD5, SAMD8, SAT1, SAT2, SBF1, SCARB1, SCD, SCIN, SCPEP1, SDCBP, SEC14L6, SEC23B, SEC61A2, SEC62, SEMA3F, SEMA4D, SEMA5B, SEPHS2, SEPTIN3, SERAC1, SETDB2, SH2B2, SH3BP5, SHISA3, SKAP2, SKIC3, SLBP, SLC11A2, SLC12A2, SLC15A4, SLC16A10, SLC19A2, SLC19A3, SLC1A3, SLC20A1, SLC25A25, SLC25A30, SLC27A3, SLC2A13, SLC2A5, SLC30A7, SLC30A9, SLC34A1, SLC36A1, SLC38A6, SLC39A1, SLC39A11, SLC3A1, SLC45A2, SLC46A3, SLC51B, SLC6A12, SLC6A15, SLC6A20, SLC6A8, SLC7A5, SLC8A2, SLCO4A1, SLCO4C1, SLITRK4, SMCO4, SMIM12, SMIM30, SMOC1, SMPDL3A, SNAPC1, SNX10, SNX25, SNX8, SOAT1, SOCS1, SOFU1, SOX6, SPATA13, SPG21, SPHK1, SPIN4, SPINK1, SPNS1, SPON2, SPP1, SPRED1, SPRING1, SPRY1, SPRY4, SPSB1, SQSTM1, SRPX, ST3GAL4, ST6GALNAC6, STARD4, STAT1, STAT4, STEAP2, STRIP2, STUM, STX12, STX7, SUCLA2, SUCNR1, SUDS3, SULT1C2, SURF2, SYNGAP1, SYNM, SYPL2, SYT13, TACC2, TAS2R39, TBC1D4, TCEAL4, TDP2, TDRD3, TEX15, TFE3, TFPI2, TGFBR3, TGM5, THEMIS2, THOC7, THSD7A, THUMPD3, TINAG, TM4SF18, TM4SF19, TM6SF1, TMC6, TMCC3, TMED7, TMEM106B, TMEM176A, TMEM192, TMEM255A, TMEM273, TMEM33, TMEM37, TMEM38B, TMEM65, TMEM68, TMEM87B, TMF1, TMPPE, TMT1B, TMTC2, TMTC3, TNFRSF14, TNIK, TNS1, TOX2, TP53INP1, TP73, TPP1, TPPP, TRABD2B, TRIM3, TRIM71, TRPC7, TRPM7, TRPV2, TRPV5, TRPV6, TSEN2, TSHZ1, TSPAN12, TSPAN17, TTC39A, TTC39B, TTC8, TTL, TUB, TVP23B, TXN, UAP1L1, UBASH3B, UBE2D1, UBE2F, UBE2Q1, UBTD2, UBXN10, UCK1, UFL1, UGT8, ULBP2, UPK1B, UPP1, UQCC5, USE1, USF2, USP18, USP46, UST, UVRAG, VAT1, VAV3, VEGFB, VPS18, VPS41, WDR19, WDR44, WDR54, WDR76, WDR91, WDSUB1, WIPI1, WLS, XDH, XKR3, XTBD1, YAF2, YAP1, YIPF6, ZDHHC7, ZFPM2, ZNF114, ZNF165, ZNF25, ZNF292, ZNF365, ZNF385D, ZNF438, ZNF611, ZNF620, ZNF704, ZZZ3

Column: 44321_2025_221_MOESM3_ESM.xlsx-Up_UOK146-Gene_name
Genes (217): A1CF, AANAT, ABCC9, ACHE, ACKR3, ACSM1, ACY1, ADAM28, ADAMTS6, ADGRF1, ADRB2, ANO2, AOX1, AP3B2, ARHGDIB, ARID3B, ARL14, ARMH1, ASIC2, ASNS, ATOH8, ATP1A2, ATP2C2, ATP6V0A4, B3GNT7, B4GALNT2, BCAN, BICDL1, BMF, BMP6, BMP8A, BSN, C19orf73, C1orf116, C1orf210, C6orf132, CALCR, CATSPER1, CBS, CBX2, CCDC80, CCL11, CCL2, CCL5, CD200, CD70, CD96, CDC42BPG, CDC42EP3, CDH1, CDH13, CDK15, CDKN1C, CHAC1, CHGB, CHRNB2, CLSTN2, CMKLR2, CNN1, COL13A1, COL21A1, COL9A2, CPA4, CPED1, CPLX1, CREB3L1, CRISPLD2, CST6, CXCL10, CXCL11, CXCL3, CYP27B1, CYP2D6, DGAT2, DIO2, DISP2, DISP3, DUSP8, DYSF, EBI3, EDN1, EDN2, EPPK1, EPS8L1, EXOC3L1, FAM131B, FAT3, FAT4, FGF1, FILIP1L, FLNC, FMO1, FRMD6, FRMPD3, FTCDNL1, GALNT4, GALNT6, GDAP1, GDF9, GNG4, GOLGA7B, GPR37L1, GPRIN2, HAPLN3, HBEGF, HCN4, HPGD, HSPG2, IL23A, IL7R, INHBA, IRF6, ITGB4, ITGB6, KCNH7, KCNJ8, KCNK3, KDF1, KIF26A, KLC3, KLHL30, KRT81, KRT86, KRTAP2-3, LGALS9, LMCD1, LRG1, LTB, MAJIN, MAL, MANEA, MAP1LC3C, MAP3K7CL, MARCHF4, MIF, MMP19, MMP24, MN1, MPL, MUC13, MUC3A, MYPN, NKAIN1, NLRP3, NPNT, NPY4R, NTM, NTN1, NUPR1, ODAPH, OXTR, PAMR1, PANX2, PCDHA13, PDGFB, PEX11G, PHYHIPL, PPL, PROC, PROSER2, PRUNE2, PSKH1, PTGER4, PTGES3L, PTH1R, PTPRH, RAB39A, ROS1, RTN2, RUNDC3A, RXFP3, SAA2, SCG3, SCML2, SCN3B, SEMA3E, SEMA7A, SERPINE1, SH2D3A, SH3RF2, SLC16A8, SLC16A9, SLC6A9, SP6, SPN, STMN3, STX11, SYP, TAFA3, THBD, THBS1, TMC4, TMEM151A, TMEM196, TMEM198, TMEM52B, TNC, TNF, TNFAIP2, TNFRSF9, TNFSF9, TNNT1, TNNT2, TRAF1, TRIM10, TRIM67, TRIM74, TRPC4, TUFT1, UNC13A, VAV1, VDR, VGF, VWA5B2, WNT7B, XKR7, ZBED2

Column: 44321_2025_221_MOESM3_ESM.xlsx-Up_UOK146-Ensembl_Gene_ID
Genes (216): A1CF, AANAT, ABCC9, ACHE, ACKR3, ACSM1, ACY1, ADAM28, ADAMTS6, ADGRF1, ADRB2, ANO2, AOX1, AP3B2, ARHGDIB, ARID3B, ARL14, ARMH1, ASIC2, ASNS, ATOH8, ATP1A2, ATP2C2, ATP6V0A4, B3GNT7, B4GALNT2, BCAN, BICDL1, BMF, BMP6, BMP8A, BSN, C19orf73, C1orf116, C1orf210, C6orf132, CALCR, CATSPER1, CBS, CBX2, CCDC80, CCL11, CCL2, CD200, CD70, CD96, CDC42BPG, CDC42EP3, CDH1, CDH13, CDK15, CDKN1C, CHAC1, CHGB, CHRNB2, CLSTN2, CMKLR2, CNN1, COL13A1, COL21A1, COL9A2, CPA4, CPED1, CPLX1, CREB3L1, CRISPLD2, CST6, CXCL10, CXCL11, CXCL3, CYP27B1, CYP2D6, DGAT2, DIO2, DISP2, DISP3, DUSP8, DYSF, EBI3, EDN1, EDN2, EPS8L1, EXOC3L1, FAM131B, FAT3, FAT4, FGF1, FILIP1L, FLNC, FMO1, FRMD6, FRMPD3, FTCDNL1, GALNT4, GALNT6, GDAP1, GDF9, GNG4, GOLGA7B, GPR37L1, GPRIN2, HAPLN3, HBEGF, HCN4, HPGD, HSPG2, IL23A, IL7R, INHBA, IRF6, ITGB4, ITGB6, KCNH7, KCNJ8, KCNK3, KDF1, KIF26A, KLC3, KLHL30, KRT81, KRT86, KRTAP2-3, LGALS9, LMCD1, LRG1, LTB, MAJIN, MAL, MANEA, MAP1LC3C, MAP3K7CL, MARCHF4, MIF, MMP19, MMP24, MN1, MPL, MUC13, MUC3A, MYPN, NKAIN1, NLRP3, NPNT, NPY4R, NTM, NTN1, NUPR1, ODAPH, OXTR, PAMR1, PANX2, PCDHA13, PDGFB, PEX11G, PHYHIPL, PPL, PROC, PROSER2, PRUNE2, PSKH1, PTGER4, PTGES3L, PTH1R, PTPRH, RAB39A, ROS1, RTN2, RUNDC3A, RXFP3, SAA2, SCG3, SCML2, SCN3B, SEMA3E, SEMA7A, SERPINE1, SH2D3A, SH3RF2, SLC16A8, SLC16A9, SLC6A9, SP6, SPN, STMN3, STX11, SYP, TAFA3, THBD, THBS1, TMC4, TMEM151A, TMEM196, TMEM198, TMEM52B, TNC, TNF, TNFAIP2, TNFRSF9, TNFSF9, TNNT1, TNNT2, TRAF1, TRAPPC2B, TRIM10, TRIM67, TRIM74, TRPC4, TUFT1, UNC13A, VAV1, VDR, VGF, VWA5B2, WNT7B, XKR7, ZBED2

Column: 44321_2025_221_MOESM4_ESM.xlsx-GSEA_OxPhos-GSEA_OxPhos_signature
Genes (200): ABCB7, ACAA1, ACAA2, ACADM, ACADSB, ACADVL, ACAT1, ACO2, AFG3L2, AIFM1, ALAS1, ALDH6A1, ATP1B1, ATP5F1A, ATP5F1B, ATP5F1C, ATP5F1D, ATP5F1E, ATP5MC1, ATP5MC2, ATP5MC3, ATP5ME, ATP5MF, ATP5MG, ATP5PB, ATP5PD, ATP5PF, ATP5PO, ATP6AP1, ATP6V0B, ATP6V0C, ATP6V0E1, ATP6V1C1, ATP6V1D, ATP6V1E1, ATP6V1F, ATP6V1G1, ATP6V1H, BAX, BCKDHA, BDH2, CASP7, COX10, COX11, COX15, COX17, COX4I1, COX5A, COX5B, COX6A1, COX6B1, COX6C, COX7A2, COX7A2L, COX7B, COX7C, COX8A, COXFA4, CPT1A, CS, CYB5A, CYB5R3, CYC1, CYCS, DECR1, DLAT, DLD, DLST, ECH1, ECHS1, ECI1, ETFA, ETFB, ETFDH, FDX1, FH, FXN, GLUD1, GOT2, GPI, GPX4, GRPEL1, HADHA, HADHB, HCCS, HSD17B10, HSPA9, HTRA2, IDH1, IDH2, IDH3A, IDH3B, IDH3G, IMMT, ISCA1, ISCU, LDHA, LDHB, LRPPRC, MAOB, MDH1, MDH2, MFN2, MGST3, MPC1, MRPL11, MRPL15, MRPL34, MRPL35, MRPS11, MRPS12, MRPS15, MRPS22, MRPS30, MTRF1, MTRR, MTX2, NDUFA1, NDUFA2, NDUFA3, NDUFA5, NDUFA6, NDUFA7, NDUFA8, NDUFA9, NDUFAB1, NDUFB1, NDUFB2, NDUFB3, NDUFB4, NDUFB5, NDUFB6, NDUFB7, NDUFB8, NDUFC1, NDUFC2, NDUFS1, NDUFS2, NDUFS3, NDUFS4, NDUFS6, NDUFS7, NDUFS8, NDUFV1, NDUFV2, NNT, NQO2, OAT, OGDH, OPA1, OXA1L, PDHA1, PDHB, PDHX, PDK4, PDP1, PHB2, PHYH, PMPCA, POLR2F, POR, PRDX3, RETSAT, RHOT1, RHOT2, SDHA, SDHB, SDHC, SDHD, SLC25A11, SLC25A12, SLC25A20, SLC25A3, SLC25A4, SLC25A5, SLC25A6, SUCLA2, SUCLG1, SUPV3L1, SURF1, TCIRG1, TIMM10, TIMM13, TIMM17A, TIMM50, TIMM8B, TIMM9, TOMM22, TOMM70, UQCR10, UQCR11, UQCRB, UQCRC1, UQCRC2, UQCRFS1, UQCRH, UQCRQ, VDAC1, VDAC2, VDAC3

Column: 44321_2025_221_MOESM4_ESM.xlsx-KEGG_GSEA_OxPhos-KEGG-GSEA_OxPhos_signature
Genes (235): ABCB7, ACAA1, ACAA2, ACADM, ACADSB, ACADVL, ACAT1, ACO2, AFG3L2, AIFM1, ALAS1, ALDH6A1, ATP12A, ATP1B1, ATP4A, ATP4B, ATP5F1A, ATP5F1B, ATP5F1C, ATP5F1D, ATP5F1E, ATP5MC1, ATP5MC2, ATP5MC3, ATP5ME, ATP5MF, ATP5MG, ATP5PB, ATP5PD, ATP5PF, ATP5PO, ATP6AP1, ATP6V0A1, ATP6V0A2, ATP6V0A4, ATP6V0B, ATP6V0C, ATP6V0D1, ATP6V0D2, ATP6V0E1, ATP6V0E2, ATP6V1A, ATP6V1B1, ATP6V1B2, ATP6V1C1, ATP6V1C2, ATP6V1D, ATP6V1E1, ATP6V1E2, ATP6V1F, ATP6V1G1, ATP6V1G2, ATP6V1G3, ATP6V1H, BAX, BCKDHA, BDH2, CASP7, COX10, COX11, COX15, COX17, COX4I1, COX4I2, COX5A, COX5B, COX6A1, COX6A2, COX6B1, COX6B2, COX6C, COX7A1, COX7A2, COX7A2L, COX7B, COX7B2, COX7C, COX8A, COX8C, COXFA4, COXFA4L2, CPT1A, CS, CYB5A, CYB5R3, CYC1, CYCS, DECR1, DLAT, DLD, DLST, ECH1, ECHS1, ECI1, ETFA, ETFB, ETFDH, FDX1, FH, FXN, GLUD1, GOT2, GPI, GPX4, GRPEL1, HADHA, HADHB, HCCS, HSD17B10, HSPA9, HTRA2, IDH1, IDH2, IDH3A, IDH3B, IDH3G, IMMT, ISCA1, ISCU, LDHA, LDHB, LHPP, LRPPRC, MAOB, MDH1, MDH2, MFN2, MGST3, MRPL11, MRPL15, MRPL34, MRPL35, MRPS11, MRPS12, MRPS15, MRPS22, MRPS30, MTRF1, MTRR, MTX2, NDUFA1, NDUFA10, NDUFA11, NDUFA12, NDUFA13, NDUFA2, NDUFA3, NDUFA5, NDUFA6, NDUFA7, NDUFA8, NDUFA9, NDUFAB1, NDUFB1, NDUFB10, NDUFB11, NDUFB2, NDUFB3, NDUFB4, NDUFB5, NDUFB6, NDUFB7, NDUFB8, NDUFB9, NDUFC1, NDUFC2, NDUFC2-KCTD14, NDUFS1, NDUFS2, NDUFS3, NDUFS4, NDUFS5, NDUFS6, NDUFS7, NDUFS8, NDUFV1, NDUFV2, NDUFV3, NNT, NQO2, OAT, OGDH, OPA1, OXA1L, PDHA1, PDHB, PDHX, PDK4, PDP1, PHB2, PHYH, PMPCA, POLR2F, POR, PPA1, PPA2, PRDX3, RETSAT, RHOT1, RHOT2, SDHA, SDHB, SDHC, SDHD, SLC25A11, SLC25A12, SLC25A20, SLC25A3, SLC25A4, SLC25A5, SLC25A6, SUCLA2, SUCLG1, SUPV3L1, SURF1, TCIRG1, TIMM10, TIMM13, TIMM17A, TIMM50, TIMM8B, TIMM9, TOMM22, TOMM70, UQCR10, UQCR11, UQCRB, UQCRC1, UQCRC2, UQCRFS1, UQCRH, UQCRQ, VDAC1, VDAC2, VDAC3

Column: 44321_2025_221_MOESM5_ESM.xlsx-Down_T_vs_GFP-Ensembl_Gene_ID; 44321_2025_221_MOESM5_ESM.xlsx-Down_T_vs_GFP-Gene_name
Genes (132): ABAT, ABHD12B, ACADVL, ADAMTS17, ADAMTS7, ADCY5, ADGRA2, ALDH1A2, AMH, AMOT, ANKRD24, APCDD1, B4GALNT4, BCL2L11, BMAL1, BMF, BMP2, C1R, C21orf58, CACNA1H, CALHM2, CCND1, CDHR5, CELSR1, CFAP119, CNIH2, COL2A1, COL3A1, COL7A1, CTXN1, DEPP1, DERL3, DMPK, DMRTA2, DOCK4, EBF1, EDA2R, ENC1, FAM229A, FGF9, FGFR3, FN1, FOXC1, FOXD4L1, GAS1, GIPC3, GLIS2, GPC3, GPT, GRIN2C, HOXA10, HOXA13, HOXA2, HOXA3, HOXB3, HOXB5, HOXB6, HOXC4, HOXD10, HOXD9, IGFBP5, IL13RA2, ITGA8, ITGB8, KCNA7, KCNAB2, KCNH3, LARGE2, LRP1, MAML3, MAPK15, MEX3A, MFAP2, MFSD2B, MMP15, MN1, MRC2, MYCBP, NDUFA13, NLGN2, NNAT, NOG, NOTCH1, NPTX1, NR2F1, NRG4, NRP1, NUP210L, NUTM2A, NUTM2B, PBX1, PCDH19, PDCD4, PIDD1, PJVK, POU3F2, PROB1, PTCH1, PTK6, RGMA, RHBDL1, RMI2, RNF44, RUNX1T1, SARS2, SDK2, SESN3, SIX5, SLC43A2, SLC6A9, SMAD6, SMPD3, SOX4, SOX9, SP8, SPEN, SRPK3, SULF2, TAS1R3, TBC1D10C, TLE1, TNRC18, TPBGL, TREX1, TRIM45, ULK1, UNC5B, WBP1, WNT5A, ZDHHC22, ZNF423, ZNF497

Column: 44321_2025_221_MOESM5_ESM.xlsx-Up_T_vs_GFP-Ensembl_Gene_ID
Genes (814): ABCA5, ABCB1, ABCG2, ABHD4, ABHD6, ABRACL, ACADL, ACTBL2, ACTN2, ADAM2, ADAMTS8, ADGRG6, ADORA1, ADPRM, AFAP1L1, AFG1L, AGTR1, AGXT, AIFM2, AK5, AKR1A1, AKR1C2, AKR1D1, ALAS1, ALDH3B2, ALOX12, ALOXE3, AMDHD2, AMPD3, ANKRD1, ANKRD12, ANKS1B, ANXA3, AP1M2, AP5Z1, APBA1, APBB3, APOBR, APOC1, APOE, APOL2, AQP5, AQP6, ARFGEF3, ARHGEF28, ARMCX3, ARRDC2, ARSD, ASAH1, ASB11, ATG16L2, ATG9B, ATOH1, ATP1A2, ATP1A3, ATP6V0B, ATP6V0D1, ATP6V0D2, ATP6V0E1, ATP6V1B2, ATP6V1C1, ATP6V1D, ATP6V1E1, ATP6V1F, ATP6V1H, AVPI1, B3GNT2, BAAT, BCAN, BCAS4, BEST3, BEST4, BEX2, BEX4, BHLHE40, BHLHE41, BICDL1, BIK, BIRC7, BLK, BLOC1S3, BLVRB, BRI3, BSPRY, C11orf96, C16orf96, C4orf36, C4orf54, C5orf47, CACNA1E, CALCB, CALCR, CAMK2B, CAMKK1, CARD14, CARMIL3, CAST, CBFA2T3, CCDC160, CCDC24, CCDC78, CCN3, CCNA1, CCR10, CCSER1, CD22, CD63, CD70, CD83, CD8A, CDH1, CDHR1, CDK15, CDK4, CDKL2, CDKN1A, CELF2, CENPP, CERS1, CETP, CFAP61, CFD, CH25H, CHAT, CHMP2B, CHRM4, CHST4, CIART, CIMAP3, CLCN5, CLCN7, CLDN1, CLDN14, CLEC17A, CLIC5, CLIP4, CLMP, CNKSR2, CNR1, CNTFR, CNTN3, CNTNAP1, COL17A1, COL19A1, COL20A1, COL5A3, COL6A5, COLEC11, COLEC12, COMMD3, COMMD9, COPRS, COXFA4L3, CPA4, CPEB1, CPLX1, CPPED1, CPQ, CPT1A, CPVL, CR2, CRACD, CRY1, CRYM, CSDC2, CSRNP1, CSTB, CT55, CTNS, CTSA, CTSD, CTSF, CTSL, CUTA, CYP1A1, CYSTM1, DAW1, DBF4, DBP, DCDC2, DCHS2, DCK, DDIT3, DDN, DDO, DDX53, DGKI, DHRS9, DIRAS2, DLL3, DMRTA1, DNAH6, DNAH7, DNAJB9, DNAJC5G, DNAJC8, DNASE2, DOK5, DRAXIN, DRC8, DTNBP1, DUSP1, DUSP15, DUSP3, DXO, DYM, DYNC1I1, ECM1, EFNA3, EGR2, EID3, EIF5A2, ELF1, ELMO1, ELN, ELOVL7, ELSPBP1, EMP3, ENDOD1, ENO2, ENOPH1, ENTHD1, ENTREP1, EOMES, EPAS1, EPCAM, EPHA6, EPM2A, EPOR, ERICH5, ERP29, ESR2, ETV4, ETV7, FABP3, FAHD1, FAM124A, FAM131C, FAM13C, FAM174B, FAM174C, FAM241B, FAM81A, FBXO25, FBXO31, FCGRT, FCMR, FCRLB, FGF12, FJX1, FKBP7, FLCN, FLNC, FLVCR2, FMN1, FMO5, FNIP2, FOS, FOSL2, FRK, FRMD1, FRRS1, FRY, FST, FSTL3, FTL, GABARAPL1, GAD1, GADD45A, GADD45B, GALNT18, GALNT5, GALR2, GATA2, GBA1, GBE1, GCNT2, GCNT3, GCNT4, GDAP1L1, GDF9, GEM, GET3, GET4, GFRA1, GGT1, GIPR, GLA, GLIPR2, GLMP, GM2A, GMDS, GNG10, GNG8, GNPDA1, GNS, GOLGA7B, GPAT3, GPNMB, GPR12, GPR146, GPR150, GPR157, GPR85, GPRASP3, GPRC5A, GPRC5C, GRIN1, GRN, GSX2, GTF2H1, GYG1, GYPC, HAGHL, HARBI1, HBEGF, HCST, HDHD3, HERC5, HERC6, HEXA, HEXB, HEY2, HIF3A, HLA-DRB1, HLF, HMOX1, HMX1, HNF4G, HOOK1, HPCA, HPGD, HRK, HS1BP3, HSD17B14, HSPB8, HTR3A, HTRA2, HUS1B, ICAM1, IFI35, IGF2R, IGFN1, IL10RA, IL17D, IL18R1, IL2RB, IL32, IL6R, ILDR2, IMMP2L, INHBE, INKA2, INPP1, INPP4B, INSIG1, IP6K3, IRX6, ISG15, ITGA6, ITGBL1, JUNB, KCND3, KCNG4, KCNJ3, KCNJ4, KCNJ5, KCNK15, KCNQ4, KCNS2, KDM4C, KIAA0319, KIF19, KIF26B, KIFC3, KISS1R, KLF10, KLF4, KLF6, KLHL1, KLHL24, KREMEN2, KRT17, KRT75, KRTAP19-1, KRTAP21-2, L3MBTL4, LACC1, LAGE3, LAMB3, LAMC2, LAMP1, LAMTOR3, LAT, LBX2, LCE1A, LCP1, LDHD, LGALSL, LGI3, LHX8, LINGO1, LINS1, LIPG, LRFN4, LRRC26, LRRC32, LRRC36, LRRC4, LRRC8D, LRRC9, LSS, LUM, LUZP2, LUZP4, LYSET, M6PR, MAFF, MAFG, MAGEB6, MAL2, MAN1A1, MAP7, MAPKAPK3, MAT1A, MAX, MBLAC1, MCF2, MCIDAS, MCOLN1, MCOLN3, ME3, MEMO1, METTL21C, MFSD1, MFSD11, MFSD8, MGLL, MICA, MICB, MOSPD1, MRAS, MSANTD3, MSH4, MTFP1, MTFR2, MTMR8, MXI1, MYADML2, MYO16, MYOF, N4BP3, NAGK, NAGLU, NAGPA, NAMPT, NAPA, NAV3, NCR3LG1, NDRG1, NEBL, NEDD4L, NEU1, NEURL1, NEUROG2, NIM1K, NIPAL4, NKX1-2, NLRC5, NMRK2, NOAZFP, NOCT, NOD2, NPC2, NPHS1, NPL, NPPC, NPY1R, NR1D1, NR1D2, NR3C2, NR4A3, NRROS, NSMCE2, NT5DC4, NTRK2, NUDT14, NUPR1, NWD2, NXPH1, NXT2, OPTN, OSBP2, OSGIN1, OSTF1, OSTM1, PAFAH1B3, PARP10, PBK, PCDH1, PCGF1, PCLO, PCSK9, PDP2, PELO, PEPD, PER3, PERM1, PFKFB2, PGAP4, PGM5, PGRMC1, PHF24, PHYHIPL, PIK3AP1, PIK3IP1, PIP4P1, PIP5K1B, PKIB, PKP2, PLA2G4A, PLA2G4C, PLA2G7, PLAAT3, PLAU, PLCG2, PLD1, PLD6, PLIN2, PLXDC1, PMEL, PNLIPRP3, PNMA6A, PNP, POPDC2, POPDC3, POU4F2, PPARGC1A, PPEF1, PPFIBP2, PPM1H, PPP1R15A, PPP1R27, PPP1R3B, PPP2R3C, PPY, PREX2, PRICKLE2, PRICKLE3, PRKG2, PROK2, PRR5L, PRR7, PRRT4, PRUNE2, PRXL2A, PRXL2C, PSG4, PSMB9, PTDSS1, PTGES, PTGS2, PTP4A3, PTPRB, PTPRR, PTX4, PVALB, PXDC1, QPCT, RAB29, RAB32, RAB3A, RAB3IL1, RAB7A, RAB9A, RAB9B, RAD9A, RASD2, RASGEF1B, RASGRP1, RASGRP3, RBM47, RDH8, RELL2, RENBP, RERG, RETREG2, RGCC, RGS16, RGS6, RGS7, RGS9BP, RHBDL2, RHEB, RHEBL1, RHOQ, RIMS1, RIMS2, RLN1, RNASEK, RNF125, RNF14, RNF149, RNF180, RNF223, RNLS, RORB, RPP25, RPS6KA4, RRAGC, RRAGD, RTN4R, RUNDC3B, S100A2, SACK1G, SAMD12, SAMD9, SAP30, SAT2, SCG3, SCGB1D2, SCN3B, SCPEP1, SEMA7A, SEPHS2, SEPTIN3, SEPTIN9, SERAC1, SERINC2, SETDB2, SEZ6, SFTPC, SFXN3, SH2D3C, SH2D5, SH3GL2, SH3RF2, SHC3, SIDT1, SIRAL1, SIRT2, SLAMF7, SLC12A8, SLC16A6, SLC16A7, SLC17A5, SLC17A7, SLC19A2, SLC19A3, SLC20A1, SLC22A1, SLC25A26, SLC25A30, SLC25A33, SLC26A11, SLC27A2, SLC27A6, SLC2A3, SLC33A1, SLC35B2, SLC35F3, SLC38A6, SLC38A7, SLC41A2, SLC49A4, SLC4A4, SLC61A1, SLC66A1, SLC6A15, SLC8A2, SLC9A2, SLC9A9, SLC9B1, SLC9B2, SLCO4C1, SLCO5A1, SLFN5, SLIT1, SMIM29, SMPD1, SMPDL3A, SNAP91, SNCAIP, SNCB, SNTB1, SNX16, SNX30, SNX8, SOAT1, SP100, SP110, SPACA3, SPATA12, SPG21, SPHK1, SPINK1, SPNS1, SPOCK1, SPRED2, SPRING1, SPTBN4, SRPX, ST7, ST8SIA1, ST8SIA4, STARD10, STAT4, STEAP1, STOM, STX11, STX3, SULT1C2, SULT2A1, SULT2B1, SUN3, SVEP1, SYT14, SYT9, SYTL2, TAC1, TACC1, TBX2, TCEAL4, TCEAL7, TCEAL9, TCERG1L, TCHH, TENM2, TEX15, TFE3, TFPI2, TGFB2, TGFBI, THAP8, TIPRL, TLL1, TMC6, TMCC3, TMEFF2, TMEM100, TMEM132E, TMEM144, TMEM150A, TMEM151A, TMEM178A, TMEM268, TMEM33, TMEM38B, TMEM45A, TMEM60, TMEM70, TMEM88, TNFAIP3, TNFRSF12A, TNFRSF14, TNFSF9, TOLLIP, TOR1AIP1, TOR3A, TOX2, TPP1, TRAF5, TRAPPC2L, TRHDE, TRIM54, TRIM63, TRIM7, TRIP6, TRPA1, TRPV2, TTC39A, TUBB2A, TULP1, TXLNB, UAP1L1, UBE2QL1, UGT2B7, UGT3A2, ULBP2, UNC13D, UPP1, UQCC5, USP2, USP51, VASN, VAT1, VEGFB, VGF, VPS11, VPS18, VPS26A, VSIG10L, VWA5A, WASHC2A, WASHC2C, WBP2, WDR81, WDSUB1, WFIKKN2, WHR1, WIPI1, WNT7A, WSB2, YIPF7, ZNF114, ZNF165, ZNF208, ZNF257, ZNF382, ZNF486, ZNF528, ZNF57, ZNF695, ZP3
